Paper: PMC9750859
Gene lists read by software from the paper's tables and supplementary files (Rummagene). Names were converted to human gene symbols, whatever the organism studied; row order is not kept.

Column: 41417_2022_503_MOESM7_ESM.pdf-1-E1; 41417_2022_503_MOESM7_ESM.pdf-3-E1; 41417_2022_503_MOESM7_ESM.pdf-4-E1; 41417_2022_503_MOESM7_ESM.pdf-5-E1; 41417_2022_503_MOESM7_ESM.pdf-7-E1; and 9 more
Caption: Dataset 1
Genes (18): F3, MSH5, F12, ATP5PF, PRB3, ARHGEF15, C6orf47, F11, GPANK1, BAG6, ELSPBP1, F7, F10, F2, F9, F8, CLIC1, F5

Column: 41417_2022_503_MOESM7_ESM.pdf-15-B1
Caption: Dataset 1
Genes (11): C5, C9, C3, C6, C4A, NDUFA2, CD80, ENPP3, C2, C7, PLEKHM1

Column: 41417_2022_503_MOESM7_ESM.pdf-34-F1; 41417_2022_503_MOESM7_ESM.pdf-54-F1; 41417_2022_503_MOESM7_ESM.pdf-57-F1; 41417_2022_503_MOESM7_ESM.pdf-65-F1
Caption: Dataset 1
Genes (19): BAG6, PRB3, GPANK1, CLIC1, F10, F8, F9, F7, F12, MSH5, ATP5PF, HMX1, WHR1, F11, RLN2, F3, F2, C6orf47, F5

Column: 41417_2022_503_MOESM7_ESM.pdf-52-B1; 41417_2022_503_MOESM7_ESM.pdf-56-B1
Caption: Dataset 1
Genes (18): C3, C5, MAB21L3, C7, ACKR2, C9, DIO3, CD80, NDUFA2, CENPX, C2, UBA7, C12orf57, DIO2, C4A, C6, ENPP3, PLEKHM1
